Paper: PMC8945551
Source: Rummagene, which extracts columns of genes from supplementary tables. Genes are given as human symbols even where the study used another organism, and not in the table's order.

Column: biomolecules-12-00389.nxml--Gene_Protein_Name_Gene_ID
Genes (9): AVPR1A, AVPR2, CCL2, ICAM1, IL6, NOS2, NOS3, RPL15, SELE
